Source: Rummagene, which extracts columns of genes from supplementary tables. Genes are given as human symbols even where the study used another organism, and not in the table's order.

Genes (27): TMEM82, RNF126, LRP1B, SELENOW, LRRC59, DIS3L2, SIGLEC1, DMXL2, CD209, SCN1A, ENTREP2, UPK3BL1, PPP3CB, SALL3, DHRS4L2, PCDHGC4, TBC1D10C, CHMP6, SPC24, DDX21, KIAA1549, BRAF, FOXI1, TRPA1, CD86, NOS2, CNNM3
Column: pone.0137690.s002.docx-0-Gene_name
Caption: all somatic variants were designed and PCR [14] followed by direct sequencing was performed (**S2 Table**)  Primers used in direct sequencing validation and KIAA1549:BRAF fusion.(DOCX)  Click here for additional data file

Paper: PMC4570813
